Gene lists read by software from the paper's tables and supplementary files (Rummagene). Names were converted to human gene symbols, whatever the organism studied; row order is not kept.

Genes (50): MAP2K1, BRAF, IRAK4, ALK, DDR2, CDK2, TNIK, IKBKB, FGFR1, DIO2, ITK, AURKB, CDK9, SRC, PAK4, MAP3K5, LYN, NTRK1, MET, BMX, FGFR3, IGF1R, PTK2B, SYK, FGFR4, PTK2, CRHR1, BTK, AXL, RET, AKT1, TTK, ROCK1, CSF1R, PLK1, NTRK3, PIK3CA, EGFR, KIT, CHUK, PKN1, FYN, NTRK2, CHEK1, JAK2, KDR, FLT3, TGFBR1, LCK, AKT2
Column: MD-011-D0MD00178C-s001.xlsx-default-target

Paper: PMC8126976
